Source: Rummagene, which extracts columns of genes from supplementary tables. Genes are given as human symbols even where the study used another organism, and not in the table's order.

Genes (687): AAAS, AARS2, AARSD1, AASDHPPT, ABCC8, ABHD11, ABHD2, ACADL, ACADM, ACCS, ACOT11, ACOT7, ACOX1, ACTA2, ACTC1, ADAM19, ADCK1, ADGRG1, AGMAT, AGTRAP, AIMP2, AKAP7, AKR1C1, AKR1C2, AKR1C3, ALDH16A1, ALDH3A1, ALDH3B1, ALDH9A1, ALG10B, ALG14, ALG6, ALKBH8, AMACR, AMDHD1, AMMECR1, ANAPC13, ANGEL2, ANKRD18B, ANPEP, ANXA7, AP4B1, APOBEC3B, ARFGAP2, ARHGAP19, ARL14EP, ARL2BP, ARMCX1, ARMCX2, ARMCX4, ARMCX6, ARSG, ASF1A, ATF5, ATF7IP2, ATP10D, ATP23, ATP5MC1, ATP5MK, ATR, ATXN10, AURKA, B3GALNT1, BCAS4, BDH2, BIRC5, BLVRA, BMF, BOLA3, BUD23, C17orf75, C1QTNF6, C1orf56, C5AR2, C5orf34, C9orf72, CALCOCO2, CAMKK1, CARNMT1, CASP6, CASP9, CBR3, CCDC167, CCDC69, CCDC74A, CCDC74B, CCNB1, CCNB2, CCND3, CCNE1, CCNQ, CCS, CD82, CDC20, CDC25B, CDC25C, CDC50A, CDK6, CDKL1, CEMIP2, CENPE, CENPW, CFAP263, CHORDC1, CHSY3, CMKLR2, CMPK1, CNDP2, CNTNAP3, COMMD1, COMMD6, COMMD8, COPS4, COPZ2, COQ3, COX17, COX18, CPM, CPNE3, CPS1, CPT1A, CREM, CRISPLD1, CROT, CRYAB, CRYZL1, CSF1, CTSL, CTU2, CUX2, CXXC4, CYB561D1, CYP24A1, CYP26B1, CYP4F11, CYP4F3, CYP4V2, CYSLTR2, DAGLA, DCAF13, DCAKD, DCLK2, DCP2, DDI2, DDX60, DENND1B, DENND3, DEPDC1, DGAT2, DHDDS, DHRS11, DHRS4, DHRS4L2, DHRSX, DHX29, DHX35, DHX58, DIO2, DIS3L, DLG2, DLGAP5, DLX1, DLX2, DLX5, DLX6, DNAJC12, DNAJC19, DNM1L, DNMT3B, DOK7, DOLK, DPH6, DSTN, DSTYK, DTD2, DTX3L, DUSP2, DYNC2LI1, ECD, ECHDC3, EDAR, EEF2KMT, EFCAB7, EGF, EGFLAM, EHHADH, EIF2AK4, EIF2B3, EIF5A2, ELAC1, ELN, EMB, ENGASE, ENO3, ENTPD5, ENTPD7, EPB41L3, EPDR1, EPHA5, ERLIN2, ERMARD, ESPNL, ETFRF1, ETNPPL, EXOC6, EXOG, FAABTP, FAH, FAHD2A, FAIM, FAM114A1, FAM114A2, FAM133A, FAM169A, FAM171B, FAM241B, FAM3C, FAM91A1, FARS2, FARSB, FASTKD2, FBF1, FBXO17, FBXO4, FBXW10, FBXW10B, FDXR, FECH, FH, FICD, FKBP3, FKBP5, FKBP7, FKTN, FOXN1, FOXO4, FPGT, FRK, FUOM, FZD6, G6PD, GABRG2, GALM, GALNT1, GALT, GAS7, GATA2, GBP1, GCLM, GEMIN5, GK, GK5, GLB1L, GLMN, GLUL, GMFB, GNL3L, GOLT1B, GPATCH4, GPCPD1, GPM6A, GPR180, GPR183, GPRASP1, GPRASP2, GSDMD, GSR, GSTA4, GSTM4, GSTO2, GTF2H2, GTF2H2C, GTF3C6, GXYLT1, GYG1, HABP4, HDHD2, HEATR5A, HECW1, HEMK2, HERC6, HGH1, HIBCH, HINT2, HMGB3, HMGN2, HMGN5, HMMR, HMX3, HPDL, HSPA1A, HSPA1B, HSPA8, HSPB8, HSPE1, HSPH1, HUNK, HUS1, HYKK, ID1, ID2, ID3, IFI16, IFI35, IFI44, IFIH1, IFIT1, IFIT2, IFIT3, IFIT5, IFT38, IFT43, IFT57, IKBKE, IL6R, IMPA1, INTS15, INTU, JADE2, JAK2, JAKMIP3, KATNBL1, KAZALD1, KCNG1, KCNH5, KDM8, KIAA0586, KIF20A, KIFBP, KLHDC9, KLHL13, KLHL27, KLHL4, KLHL5, KLHL8, KPNA2, KRT7, KRT80, KRT86, KYNU, LAP3, LARP4, LGMN, LGSN, LIG3, LIMK2, LMNB1, LNP1, LONRF2, LRRC40, LRRN2, LSM10, LSM2, LTB4R, LTV1, LXN, MANSC1, MAP1A, MAP2, MAP2K6, MBTPS2, MECR, MED29, METAP1D, MFSD1, MGST2, MLLT11, MMAA, MOB4, MOK, MORN4, MPP1, MPPE1, MPV17L2, MPZL3, MRAS, MRC1, MRPL15, MRPL24, MRPL27, MRPL4, MRPL51, MRPL9, MT-ATP6, MT-ATP8, MT-CO1, MT-CO2, MT-CO3, MT-CYB, MT-ND1, MT-ND2, MT-ND3, MT-ND4, MT-ND4L, MT1E, MTARC2, MTFMT, MTHFD2L, MTMR10, MTMR6, MX1, MXRA8, MYLK, MYLK2, MYLK3, MYOCD, MYPN, NAE1, NAGA, NAP1L5, NAPRT, NCEH1, NDFIP1, NDUFAF1, NDUFAF4, NDUFAF8, NDUFB2, NDUFB6, NEK3, NEK7, NEU3, NEXN, NFATC2, NHSL1, NINJ2, NIPAL2, NLRX1, NME2, NMI, NOC4L, NOL6, NOP9, NOPCHAP1, NPTX1, NQO2, NSMCE1, NSMCE4A, NUFIP1, NXT2, OASL, ODC1, OGDH, OPLAH, OSBPL5, OSGIN1, OSTM1, OTOG, OTUD6B, OXCT1, PALMD, PAPLN, PARP10, PARP9, PBLD, PCBD2, PCDHGC3, PDCL3, PDX1, PEX1, PEX39, PGAP1, PHLPP2, PHTF2, PHYHD1, PIF1, PIGX, PIKFYVE, PITRM1, PKD2, PLA2G4A, PLEKHA6, PLGRKT, PLK1, PLPBP, PLPP6, PLSCR1, PMP22, PNPO, PODNL1, POLR1H, POLR2L, POLR3GL, POP1, POR, PPIP5K2, PPP2R1B, PRDX6, PRKAR1A, PRKCB, PRMT3, PRMT7, PRPF40B, PRTFDC1, PSEN2, PSMA3, PSMC2, PSMC6, PSMD10, PTPRJ, PTTG1, PUS10, PYCR3, PYROXD1, PYURF, QDPR, QRICH2, RAB11FIP2, RAB3C, RABEPK, RARRES1, RBM45, RBM47, RCHY1, RCN2, RDX, REEP3, REL, REXO5, RGS20, RGS3, RHBDF2, RHOV, RIDA, RIGI, RNF14, RNF144A, RNFT1, RPL26L1, RPP40, RRM2B, RRP12, RRP9, RTCA, RTEL1, RTN4IP1, RUMY2, RXYLT1, RYR3, SACM1L, SAMD11, SAMD9L, SAMHD1, SCAMP3, SCFD2, SCLY, SCN2A, SDSL, SELENBP1, SELENOM, SERINC5, SERTM1, SETD9, SETDB2, SETMAR, SFXN2, SFXN4, SGK3, SH2D6, SHROOM1, SIRT1, SLC10A7, SLC16A14, SLC25A20, SLC25A35, SLC26A11, SLC26A2, SLC2A8, SLC30A1, SLC35B1, SLC35D1, SLC36A1, SLC38A6, SLC39A11, SLC43A2, SLC48A1, SLC49A4, SLC5A6, SLC66A3, SLC7A11, SLC9B2, SLF2, SMARCE1, SMCO4, SMPD3, SMPDL3A, SMTN, SNAI1, SNAPC5, SNPH, SOAT1, SORBS2, SOX18, SP110, SP6, SPATC1L, SPHK1, SPINK5, SPOCD1, SPR, SQOR, SQSTM1, SRRM4, SSX2IP, STARD3NL, STARD8, STK17A, STK3, STK33, STOML1, SYNPO2, TACC2, TAGLN, TANGO2, TANGO6, TAP2, TATDN3, TBC1D2, TCEANC, TDG, TDRKH, THADA, THEM4, TLR3, TM4SF1, TMEM106B, TMEM126A, TMEM138, TMEM192, TMEM254, TMEM37, TMEM50B, TMEM62, TMEM87B, TMEM8B, TMT1B, TNNC1, TNRC6C, TOE1, TOMM40L, TOR3A, TPMT, TPX2, TRIM14, TRIM22, TRMT10A, TROAP, TRPM6, TSN, TSPAN17, TSPAN33, TSPAN4, TSPYL4, TTC27, TTLL6, TYW1, UBA7, UBE2D1, UFL1, UNC5D, UQCC5, UQCR10, UROD, USH1C, USP2, USP46, UTP15, VPS35L, VRK2, VSIG10, WDR35, WDR4, WDR5B, WNT3, XYLB, ZBED1, ZBTB41, ZCCHC10, ZDHHC11B, ZDHHC24, ZFP30, ZNF326, ZNF333, ZNF423, ZNF441, ZNF641, ZNF714, ZSCAN31
Column: 44319_2025_651_MOESM3_ESM.xlsx-Hpx_sicRel_Down-external_gene_name

Genes (202): ABL1, ADAM12, ADARB1, ADGRL1, AHNAK, AJUBA, ALDH18A1, ALKAL2, ALOXE3, ALPI, ALPP, ANKH, ANKRD12, ANO3, ANXA8, ANXA8L1, APLP1, ASB2, BANK1, BCL3, BCORL1, BMAL1, C2CD4B, CACNA1H, CALB1, CAMK2N1, CAMK4, CARS1, CCNE2, CD53, CDCA7L, CDK2AP2, CDKN2D, CDT1, CFAP119, CHRD, CHST11, CIART, CKB, CNPY3, COL4A2, CRTAC1, CSRP2, CTSF, CXCL1, CYP2J2, DARS1, DCBLD2, DCHS1, DCLK1, DDR2, DKK1, DLK2, DMBX1, DNM2, DPY19L2, DPYSL5, DYRK1B, EEF2, EPS8L1, ESYT2, ETNK2, EYA1, FAM168A, FBL, FOXO6, FRYL, FSIP2, FTH1, GATM, GJB3, GPR153, GPR37L1, GRSF1, HAUS6, HR, HS2ST1, HSPA4L, IGIP, IKBIP, IRAK2, ITGA7, KAT6B, KCNJ2, KIAA1549L, KIT, KIZ, KLF5, KMT2E, KRT17, LHFPL6, LIMCH1, LMBRD2, LRATD2, LRRC26, LTBP2, LUM, LYPD1, MAST4, METTL23, MKNK2, MKX, MN1, MRAP2, MRGBP, MTR, MTUS1, MYO16, NAALADL2, NCCRP1, NEU4, NFE2L1, NFIX, NFKB2, NID2, NLGN2, NOTCH1, OLR1, OPN1SW, OPTN, OTULINL, P2RY6, PARM1, PCDH7, PCSK6, PDE2A, PDE8A, PDLIM1, PDZD2, PER1, PHF10, PHLPP1, PKIB, PLAAT3, PLAT, PLAU, PLB1, PNMT, POPDC1, PPIL3, PPP1R14C, PPP1R3C, PRKCA, PRKCG, PRSS56, RAP2A, RBBP8NL, REEP1, REPS2, RETREG2, RHOB, RHOF, RHOQ, RNF217, RUNDC3B, RYBP, SCD5, SEMA6A, SERPINI1, SERTAD2, SETBP1, SH3GL1, SHC2, SLC17A7, SLC28A1, SMG6, SORBS1, SORCS2, SORT1, SPRED1, SRR, SSBP3, ST3GAL6, STS, STXBP6, SYNE2, TCAP, TCF19, TICRR, TK1, TMEM121, TMEM200B, TMPRSS3, TNFRSF1B, TRIM36, TTC9, USP28, VCAN, VGF, VIM, VIP, WDR86, YOD1, YPEL2, ZBTB12, ZBTB4, ZCCHC2, ZFHX3, ZNF250, ZNF33A, ZNF654, ZNF860
Column: 44319_2025_651_MOESM4_ESM.xlsx-NF-kappaB_dependent_Hpx_Up-RelA-dependent_Hpx_Up

Genes (346): ABCB6, ABHD12B, ADAM12, ADGRL3, AGTPBP1, AHNAK, AJUBA, ALDH18A1, ALOXE3, ALPP, AMZ1, ANKH, ANKRD12, ANO3, ANXA8, ANXA8L1, APCDD1, APLP1, ARHGEF6, ATP2B1, BGN, BICC1, BRSK2, BRWD3, BSG, BZW1, C11orf24, C16orf89, C2CD4B, C6orf132, CAMK2N1, CANX, CCDC47, CCDC80, CCN5, CCNE2, CCNI, CD109, CD44, CDCA7L, CDK19, CDK2AP1, CDK2AP2, CDT1, CEP85L, CFAP119, CFAP46, CHRD, CHST11, CHSY1, CIC, CLDN14, CLIC3, CNPY3, COL15A1, COL4A2, COL4A4, COL4A5, COL5A1, COL6A1, COL6A2, COL8A1, CPED1, CREB3L1, CRKL, CRTAC1, CSRP2, CTSF, CYP2J2, DARS1, DCHS2, DDR1, DDX50, DENND5A, DKK3, DLK2, DMBX1, DMRTA1, DNM2, DPT, DPY19L2, DPYSL5, DUSP7, DYNLT3, DYRK1B, E2F7, EEF2, EEF2K, EHBP1L1, EIF4B, EIF4H, ENOSF1, EPHB2, EPHB6, EPHX4, ESYT2, ETNK2, EYA1, EYA2, FAHD1, FAM120AOS, FAM216A, FBXL14, FHL1, FLNC, FMNL2, FNDC10, FNDC11, FOXO6, FRMD3, FTSJ1, FZD7, GALNS, GALNT13, GATM, GLG1, GLS, GNRH1, GPR153, GRK1, GRM1, GSN, GXYLT2, H1-0, H1-2, H2AC11, H2AC25, H2BC5, H4C8, H6PD, HAGH, HFE, HLA-A, HLA-C, HOXA13, HR, HS2ST1, HSPA4L, HSPG2, IGBP1, IGFBP2, IGFBP4, IGFBP6, IGIP, IL32, ITGA7, ITGB1, ITGB3, ITGB8, JMY, KAT6B, KCNK15, KCNK2, KCNK3, KCNK6, KDELR3, KIAA1549L, KIT, KIZ, KMT2C, KRT17, L1CAM, LGI3, LHFPL6, LIMCH1, LONRF1, LPCAT2, LRRC26, LRRC3, LSM12, LTBP2, LUM, MAB21L3, MANBA, MEGF8, METTL23, MFNG, MIDEAS, MKX, MLH3, MMP2, MMP24, MRAP2, MRPS6, MTR, MTUS1, MXRA7, MYH9, MYO16, MYO1B, NACAD, NBAS, NCCRP1, NFIX, NID1, NKD2, NPEPPS, NPHP4, NPPB, NTN4, OBSL1, OLFML2A, OLR1, OPN1SW, OPTN, OSBPL10, OTULINL, P2RY1, P2RY2, P2RY6, P3H2, PCOLCE2, PCSK6, PDE2A, PDE8A, PDIA3, PDIA6, PDLIM1, PEDS1, PHF10, PICALM, PIEZO1, PIGA, PITPNM3, PIWIL2, PKIB, PLAAT3, PLAU, PLB1, PLEKHA1, PLEKHA8, PLPPR3, PNMT, PNPLA7, POPDC1, PPP1R3C, PPP2R3A, PRADC1, PRKAA2, PRKCG, PRSS12, PTGFRN, PTPRO, PTPRS, PXDN, RAB6A, RAP2A, RASEF, RASGRP1, RASGRP3, REEP1, REPS2, RERG, RFX2, RHOQ, RNASET2, RNF113A, RNF217, RUNDC3B, SAMD4A, SAP30, SATB2, SEMA3C, SEMA3D, SERPINE2, SERPINI1, SESN1, SETBP1, SFRP2, SH3BP4, SH3GL1, SHC2, SLC11A1, SLC12A2, SLC17A7, SLC27A3, SLC28A1, SLC35F3, SLC38A2, SLC39A14, SLC5A3, SLC7A1, SLC9A3, SLFN11, SMAP1, SMG6, SNAI2, SORBS1, SORCS2, SORT1, SOX4, SOX9, SPRED1, SRMS, SRR, SRRM3, ST3GAL6, STAC, STBD1, STEAP3, STS, STXBP6, SVEP1, SYNE2, TAF9B, TBC1D8, TBL2, TCAP, TCF19, TCFL5, TGFA, TGFBI, TGFBR1, TGFBR3L, TICRR, TIMP3, TK1, TMCC1, TMEM121, TMEM123, TMEM200B, TMEM65, TNFRSF1B, TNXB, TRAF5, TRIM36, TRIO, TSPAN5, TTC3, USP28, VDAC1, VIM, YOD1, YPEL2, ZBTB12, ZCCHC2, ZDBF2, ZFHX3, ZFP36L1, ZFPM1, ZFYVE9, ZMYND8, ZNF250, ZNF33A, ZNF592, ZNF654
Column: 44319_2025_651_MOESM4_ESM.xlsx-NF-kappaB_dependent_Hpx_Up-RelB-dependent_Hpx_Up

Genes (193): ABHD12B, ADAM12, ALS2CL, AMIGO2, AMZ1, ANXA8, ANXA8L1, APAF1, APLP1, ARHGEF4, ARHGEF6, ASL, ATP2B1, ATP7A, ATXN1, AZI2, BANK1, BIRC3, C6orf132, CACNA1H, CALCB, CCDC47, CCN5, CCNE2, CCNP, CD109, CD53, CDH1, CDK2AP2, CDKN1C, CFAP46, CFDP1, CHST11, CLDN1, CLDN3, CLIC3, CNTNAP1, COL4A2, COL4A4, COL4A5, COL8A1, CSRNP1, DCBLD2, DDIT3, DDX50, DKK1, DKK3, DMBX1, DOCK2, DYRK1B, EIF4B, ENTPD2, EPHB2, EPHX4, EPS8L1, EPS8L2, ESYT2, ETNK2, ETS1, EYA1, FAHD1, FAM120AOS, FGFRL1, FNDC10, FNDC3B, FNIP2, FOXO6, FRYL, FSIP2, FTH1, GADD45B, GALE, GALNT13, GCOM1, GLG1, GPNMB, GRK1, GRM4, GRSF1, GXYLT2, H2AC11, H6PD, HMGCL, HS2ST1, IGFBP6, IGIP, IL12B, IL32, IRF7, ITGA2, ITGB1, ITGB3, ITGB4, ITGB8, JUNB, KAT6B, KCNJ6, KCNK15, KIAA0753, KIAA1549L, KIZ, KLF10, KLF2, KRT16, KRT17, LAMB3, LCN12, LMBRD2, LMLN, LONRF1, LPAR5, LPCAT2, LRAT, LRRC26, LTBP2, LYPD1, MAB21L3, MAFK, MANBA, MASP1, MEGF8, METTL23, MFNG, MMP17, MMP2, MRPL17, MTFP1, MYADM, NAALADL2, NAMPT, NBAS, NCCRP1, NHS, NIBAN2, NOTCH1, NPPB, NRIP3, OPTN, P2RY2, P2RY6, PADI3, PDIA6, PDZD2, PICALM, PIEZO1, PIWIL2, PKIB, PLAU, PLAUR, PLB1, PLEKHA1, PORCN, PPP2R3A, PRKAA2, PRKCG, PTPN14, PTPRM, PXDN, RASD2, RASEF, RASGRP1, REPS2, RHOQ, RHPN2, RNF215, RSPH3, SEC14L2, SESN1, SLC17A7, SLC38A2, SLC9A5, SMG6, SORT1, SPINT2, STBD1, TGFBR1, TIMP3, TMCC1, TMEM121, TMEM134, TMEM154, TMEM200B, TMEM65, TNFSF11, TNXB, TRAF5, TRIT1, TSR1, UAP1, ZFPM1, ZMYND8, ZNF33A, ZSWIM4
Column: 44319_2025_651_MOESM4_ESM.xlsx-NF-kappaB_dependent_Hpx_Up-cRel-dependent_Hpx_Up

Genes (187): ABCF2, ABHD4, ACCS, ACOX1, ADAT2, ADGRG1, ADISSP, AGTRAP, AKR1A1, ALG14, AMTN, ANKRD18A, ARMCX4, ARMCX5-GPRASP2, ARSG, ATOX1, ATP5MC3, ATP5MK, BAK1, BEX3, BLVRA, BMF, BOLA3, BOP1, BST2, C13orf46, CAND2, CC2D2A, CEP41, CFP, CLYBL, COQ3, COX17, COX6C, COXFA4, CPNE8, CRISPLD1, CTSL, CTU2, CYB561, CYP4F12, DCLK2, DDI2, DHDDS, DHRS11, DMAC1, DMAC2L, DNAH17, DNPH1, DOLK, ELAC2, ELMO3, ENC1, ENG, EPDR1, ERCC2, ERH, ETFRF1, FARS2, FUOM, G6PD, GCLM, GLB1L, GNPDA1, GPCPD1, GPR63, GSTK1, GTF2H2, GTF2H2C, HACL1, HEMK2, HOXB4, HSD17B10, IDH1, IFT38, IL6R, ISOC2, ITGAE, IVD, JHY, KLHDC8B, KLHL27, KRT7, KRT86, LSM10, MAOA, MCOLN2, MECR, METAP1D, MICOS13, MIIP, MLLT11, MLXIPL, MRPS18C, MT-ND5, MTARC1, MTARC2, MTG1, MVK, NAE1, NAP1L5, NAPRT, NDFIP1, NDUFAF2, NDUFB2, NDUFB3, NDUFS6, NHP2, NLRX1, NOP10, NPM3, NRDE2, ODC1, OPLAH, OTUD6B, PAPLN, PILRB, PINX1, PKIG, PNO1, POFUT3, POLR1H, POLR2F, POLR2L, PPARG, PROCR, PSEN2, PWWP3A, RAD52, RAPGEF3, RBM19, RHBDF2, RIDA, RINL, RNASEH1, RNF14, RRP12, RSAD1, SCLY, SELENOM, SETD9, SEZ6, SFXN4, SGSH, SLC25A16, SLC25A20, SLC35B1, SLC35G1, SLC38A6, SLC39A11, SLC66A3, SLIRP, SNAPC5, SNCG, SNRPF, SNRPG, SORD, SOX18, SPATC1L, SRXN1, TAMM41, TANGO6, TBC1D30, TBC1D7, TMEM126A, TMEM126B, TMEM138, TMEM160, TMT1B, TRPC4, TSEN2, TSPAN17, TSPYL4, TTC12, TUBB2A, UQCR10, USP46, VAMP8, VARS1, WDR12, WDR4, YAE1, ZNF18, ZNF235, ZNF600, ZNF618, ZNHIT6
Column: 44319_2025_651_MOESM4_ESM.xlsx-NF-kappaB_dependent_Hpx_Down-RelA-dependent_Hpx_Down

Genes (272): AAMDC, ABCC8, ABCF2, ABHD4, ACCS, ADAT2, ADGRG1, ADISSP, AHSA1, AIFM1, AKR1A1, AMTN, ANKEF1, ANKRD18A, AP1M2, APOL6, ARHGAP33, ARL2BP, ARMCX2, ARMCX4, ARMCX5-GPRASP2, ARV1, ATOX1, ATP23, ATP5MC3, ATP5MK, BAG2, BAK1, BAMBI, BCS1L, BEX3, BLVRA, BMF, BOLA3, BOP1, C13orf46, C5AR2, CAND2, CASP10, CASP6, CCND3, CDX2, CEP41, CFP, CLYBL, COMMD8, COQ3, COX14, COX17, COXFA4, CPNE8, CRISPLD1, CRYZ, CTSL, CYB561, CYP26B1, CYP4F11, CYP4F12, CYP4F3, DCAF13, DDI2, DHDDS, DHRS11, DHRSX, DHX58, DIO2, DLG2, DNAH17, DNAJC12, DNAJC19, DSTN, ELMO3, ENO3, EPDR1, ERCC2, ERH, EXOC6, FAIM, FAM241B, FARS2, FBXO30, FDX1, FECH, FUOM, GAPT, GCLM, GNPDA1, GPCPD1, GPR183, GPR63, GSR, GSTA4, GSTK1, GSTM4, GTF2H2, GTF2H2C, GTF3C6, HACL1, HEMK2, HINT2, HMGB3, HMGN2, HMGN3, HOXB4, HOXB6, HSD17B10, HSPE1, HYKK, IDH1, IFIH1, INSL4, JAKMIP3, JHY, KATNBL1, KCNH5, KGD4, KIF20A, KLHDC8B, KLHL13, KLHL27, KRT7, KRT86, LAMTOR2, LGALS9, LRRC8B, LSM10, LSM2, LSM5, MAMLD1, MAOB, MAP2K6, MECR, MICOS13, MIIP, MLKL, MLLT11, MLXIPL, MON1A, MRPL24, MRPL9, MRPS18C, MT-CYB, MT-ND5, MTG1, MVK, MYOCD, NAE1, NAP1L5, NDFIP1, NDUFB2, NDUFB3, NDUFS5, NDUFS6, NHP2, NINJ2, NLRX1, NOP10, NOPCHAP1, NPM3, NRDE2, NXPE3, ODC1, OPLAH, OSGIN1, OTOG, PCDH11X, PEX1, PIGX, PILRB, PLA2G4A, PNO1, POLR2F, POP1, POR, PPARG, PRDX6, PRKCB, PSEN2, PSMA3, PWWP3A, PYURF, QDPR, RAPGEF3, RBM19, RBM47, RGS3, RHBDF2, RHOV, RIGI, RINL, RNASEH1, RNF14, RNFT1, RPL26L1, RPUSD2, RRP12, RSAD1, RYR3, SAMHD1, SCLY, SDSL, SELENOM, SEMA6D, SFXN4, SLC25A16, SLC25A33, SLC26A11, SLC35B1, SLC35G1, SLC37A2, SLC39A11, SLC5A6, SLC66A3, SLC9A9, SLIRP, SMAD6, SMPD3, SNAPC5, SNCG, SNPH, SNRPF, SNRPG, SOAT1, SOD1, SORD, SOX18, SP6, SPATC1L, SPINK5, SRXN1, SUOX, SYNPO2, TAMM41, TANGO2, TAOK3, TAP1, TBC1D30, TBC1D7, TDRKH, TGM1, TIMM10, TIPE1, TLX3, TMEM126B, TMEM138, TMEM160, TMEM62, TMT1A, TMT1B, TNFRSF11B, TOE1, TOMM40L, TRPC4, TSPAN17, TSPAN33, TSPAN4, TSPYL4, TTC12, TUBB2A, UNC5D, UQCR10, USH1C, UTP20, VAMP8, VARS1, WDR12, ZNF18, ZNF235, ZNF326, ZNF441, ZNF600, ZNHIT6
Column: 44319_2025_651_MOESM4_ESM.xlsx-NF-kappaB_dependent_Hpx_Down-RelB-dependent_Hpx_Down

Genes (202): AAMDC, AASS, ABCA8, ABCF2, ABHD4, ADAT2, ADGRG6, ADISSP, AHSA1, AIFM1, AKR1A1, AMTN, ANKEF1, ANKRD18A, AP1M2, APOL6, ARHGAP33, ARMCX5-GPRASP2, ARV1, ATOH8, ATOX1, ATP5MC3, BAG2, BAK1, BAMBI, BCS1L, BEX3, BLMH, BOP1, BST2, C13orf46, CACNB2, CAND2, CASP10, CC2D2A, CDX2, CEP41, CFP, CHAC2, CKS2, CLYBL, COA7, COX14, COX6C, COXFA4, CPNE8, CRISPLD2, CRYZ, CYB561, CYP4F12, DBF4B, DCAF4, DMAC1, DMAC2L, DNAH17, DNPH1, ELAC2, ELMO3, ELOVL4, ENC1, ENG, EPHX1, ERCC2, ERH, FABP7, FBXO30, FDX1, GAPT, GNPDA1, GPD1L, GPR63, GSTK1, HACL1, HMGN3, HOXB4, HOXB6, HSD17B10, HSPBAP1, IDH1, INSL4, ISOC2, ITGAE, ITSN1, IVD, JHY, KCNIP3, KGD4, KLHDC8B, KLHL1, LAMTOR2, LGALS9, LRRC8B, LSM5, MAMLD1, MAOA, MAOB, MBNL3, MCOLN2, ME2, MICOS13, MIIP, MIPOL1, MLKL, MLXIPL, MON1A, MRPS18C, MSTO1, MSX1, MSX2, MT-ND5, MTARC1, MTG1, MVK, NDUFAF2, NDUFB3, NDUFS5, NDUFS6, NEK10, NHP2, NOP10, NPM3, NQO1, NRDE2, NUDT16, NXPE3, OAF, PAX6, PCDH11X, PILRB, PINX1, PIR, PKDCC, PKIG, PLCL1, PLEKHA7, PNO1, POFUT3, POLR2F, PPARG, PPM1K, PROCR, PWWP3A, PZP, QRSL1, RAD52, RAPGEF3, RBM19, RGCC, RINL, RNASEH1, RPL39L, RPUSD2, RRS1, RSAD1, SEMA6D, SEZ6, SGSH, SLC25A16, SLC25A33, SLC35G1, SLC37A2, SLC9A9, SLIRP, SMAD6, SNCG, SNRPF, SNRPG, SOD1, SORD, SRXN1, STOX2, SUOX, TAMM41, TAOK3, TAP1, TBC1D30, TBC1D7, TGM1, TIMM10, TIPE1, TLX3, TMEM126B, TMEM160, TMT1A, TNFRSF11B, TRPC4, TSEN2, TTC12, TUBB2A, UTP20, VAMP8, VARS1, WDR12, YAE1, ZFAND4, ZNF18, ZNF235, ZNF30, ZNF600, ZNF618, ZNF771, ZNHIT6
Column: 44319_2025_651_MOESM4_ESM.xlsx-NF-kappaB_dependent_Hpx_Down-cRel-dependent_Hpx_Down

Genes (1442): ABCA4, ABCC1, ABHD4, ABLIM1, ABO, ABTB1, ACAP1, ACKR2, ACKR3, ACP3, ACP6, ACRBP, ACSL1, ACSM3, ACTG1, ADA2, ADAM12, ADAM2, ADAM28, ADAMTS14, ADAMTS2, ADGRB1, ADGRE2, ADGRF1, ADGRF4, ADM, ADORA2B, ADPRHL1, ADPRM, AGO4, AGRP, AHNAK, AHNAK2, AJM1, AK4, AKNAD1, ALDH1A3, ALDH2, ALDH3A1, ALDH3B1, ALDOA, ALDOC, ALOX5, ALOX5AP, ALOXE3, ALPK1, ALPK3, ALS2CL, AMIGO2, AMPD1, AMPD3, AMZ1, ANG, ANGPTL4, ANGPTL6, ANKRA2, ANKRD12, ANKRD22, ANKRD24, ANKRD33B, ANKRD36B, ANKRD37, ANKS1B, ANKZF1, ANO6, ANO7, ANO9, ANXA1, ANXA2, AP3S1, APAF1, APBB3, APLP1, APOBEC3H, APOLD1, AQP3, ARB2A, ARFGEF3, ARHGAP22, ARHGAP29, ARHGAP30, ARHGAP4, ARHGEF10, ARHGEF37, ARHGEF38, ARHGEF7, ARID3A, ARID5A, ARK2C, ARL14, ARLN, ARMCX2, ARMH1, ARRDC3, ARRDC4, ARTN, ASB9, ASCL2, ASIC4, ASPG, ASPH, ATAD3C, ATF3, ATG14, ATG9B, ATL1, ATOH8, ATOSA, ATOSB, ATP10B, ATP1B1, ATP6V0D2, ATP6V1G2, ATP8B1, ATP9A, ATXN1, ATXN3, AVPR2, AXL, AZIN2, B3GNT4, B3GNT8, BAG1, BBC3, BBS9, BBX, BCAN, BCAS1, BCKDHA, BCKDK, BCL10, BCL11B, BCL2L15, BCL6, BDH2, BEND5, BEST1, BEX2, BEX4, BFAR, BHLHA15, BHLHE40, BIK, BIRC3, BIRC7, BLACAT1, BLNK, BMF, BMP4, BNIP3, BNIP3L, BOC, BPNT1, BRSK1, BSPRY, BTG1, BTN2A2, BTN3A2, C11orf65, C12orf76, C16orf89, C17orf107, C17orf58, C19orf38, C19orf67, C1R, C1RL, C1orf115, C1orf116, C1orf54, C2orf72, C2orf81, C3, C8orf58, C9orf50, CA11, CA4, CA5B, CA9, CABIN1, CABLES1, CACNG8, CALCOCO1, CALML3, CAMK1D, CAMK4, CAMKK1, CAPG, CAPN12, CAPN2, CARD14, CASP14, CATSPER1, CATSPERG, CAV1, CAVIN1, CBLB, CCDC110, CCDC183, CCDC184, CCDC187, CCDC28A, CCDC33, CCDC80, CCDC88B, CCDC92B, CCL28, CCN3, CCN4, CCN5, CCNG2, CCR1, CCR3, CD109, CD164L2, CD37, CD5, CD55, CD72, CDA, CDC42EP3, CDCA7L, CDH15, CDK19, CDKL2, CDKN1B, CDKN1C, CDON, CEACAM1, CELF5, CELSR3, CEMIP, CEP250, CERS1, CES3, CFAP20DC, CFAP251, CFAP300, CFAP36, CFAP53, CFAP69, CFAP96, CHD2, CHRNB1, CHRNB4, CIART, CIMAP3, CIMIP2A, CIMIP2C, CITED2, CKB, CLDN12, CLDND1, CLHC1, CLIP4, CLK1, CLK3, CLMN, CLSTN3, CLTRN, CMYA5, CNFN, CNNM1, CNOT8, COL11A2, COL13A1, COL17A1, COL1A1, COL20A1, COL27A1, COL28A1, COL4A3, COL4A4, COL5A3, COL6A1, COL6A2, COL6A6, COL7A1, COL8A2, COLEC10, COPZ2, COX20, CP, CPNE5, CPNE9, CPOX, CREBRF, CREG2, CRELD1, CRIP1, CRMP1, CRYBG2, CRYBG3, CRYM, CSF1R, CSGALNACT1, CSRNP1, CSRP2, CSTPP1, CTAGE15, CTNNA3, CTSV, CUL4B, CXCL17, CXCR4, CYP1B1, CYP2W1, CYP3A5, CYSRT1, DAAM1, DAPK2, DAPK3, DAPP1, DARS1, DBP, DCAF12L2, DCST2, DDIT3, DDIT4, DDR1, DDTL, DDX41, DEGS2, DENND11, DENND3, DENND5A, DEPTOR, DET1, DHRS13, DHRS2, DHRS3, DHX32, DHX40, DIPK2A, DIXDC1, DLEC1, DLG4, DLL1, DMPK, DMRTA1, DNAAF1, DNAAF11, DNAH11, DNAH2, DNAH5, DNAH7, DNAJB2, DNAJC12, DNAJC18, DNAJC28, DNAJC4, DNASE1, DNM2, DOC2A, DOK3, DPCD, DPP4, DPYSL2, DPYSL4, DQX1, DRAXIN, DSC2, DSCAM, DSG2, DSP, DTNA, DTX1, DTX4, DUSP1, DUSP10, DYNC2H1, DYRK1B, EBF2, ECE1, EDA, EDARADD, EDN2, EEF1AKMT3, EEF2K, EFCAB13, EFEMP2, EFHB, EFNA1, EFNA3, EFNB3, EGFR, EGLN1, EGLN3, EHD2, EIF4EBP1, ELF3, ELF5, ELL2, EMILIN3, EMP3, ENO1, ENO2, ENOSF1, ENPP5, EPAS1, EPHA6, EPOR, EPS8L1, ERAP2, ERC2, ERCC5, ERO1A, ERRFI1, EVA1B, EVPLL, EXOC3L1, EXTL1, EZH1, F2R, F2RL3, FABP2, FABP6, FAHD1, FAM110C, FAM114A1, FAM117A, FAM117B, FAM13A, FAM162A, FAM163A, FAM167A, FAM168A, FAM174B, FAM177B, FAM186A, FAM216A, FAM219A, FAM227B, FANK1, FBN3, FBXL13, FBXL2, FBXL8, FBXO15, FBXO16, FBXO32, FBXO44, FCRLB, FEM1C, FER, FGD2, FGD5, FHIT, FILIP1, FKBP8, FLT4, FN3K, FNBP1L, FNDC11, FNIP1, FOS, FOSB, FOSL2, FOXD1, FOXH1, FOXN3, FOXO1, FOXO4, FREM3, FRRS1, FRY, FSCN1, FSIP2, FSTL3, FSTL4, FTCD, FTH1, FTL, FUT3, FUT6, FXYD3, FYN, GABARAP, GABARAPL1, GAD1, GADD45A, GADD45B, GALNT18, GALNT4, GANC, GAPDH, GAREM1, GARRE1, GBE1, GBP2, GDF15, GDF9, GEM, GEMIN8, GFPT2, GGT1, GGT7, GIPR, GJA1, GJA3, GLDN, GM2A, GNRH1, GOLGA6L10, GOLGA6L9, GOLGA7B, GOLGA8N, GOLPH3L, GP6, GPC3, GPI, GPNMB, GPR132, GPR146, GPR148, GPR155, GPR156, GPR157, GPR179, GPR61, GPR87, GPRC5A, GPRIN3, GRAMD1B, GRAMD1C, GRB7, GREP1, GRID2IP, GRIN3B, GRM4, GSN, GSTA4, GTF2IRD2B, GYS1, HACL2, HAPLN3, HBEGF, HBP1, HCAR1, HCFC1R1, HEMK1, HERC3, HEY1, HHIPL1, HHIPL2, HILPDA, HINFP, HK2, HLA-A, HLA-B, HLA-C, HLA-DMA, HLA-DQB1, HLA-DRB1, HLA-E, HLA-G, HMGCL, HMGCLL1, HMOX1, HOOK2, HOXA13, HOXA6, HPCAL4, HPN, HPSE2, HSBP1L1, HSD11B1L, HSD17B14, HSF4, HSPA6, HYAL1, HYAL3, ID2, IDS, IER3, IFFO1, IFT70A, IGF1R, IGFBP3, IGFBP5, IGFBP6, IGSF8, IKBIP, IL12A, IL17C, IL17RD, IL17RE, IL1RN, IL36RN, IL6R, ILK, IMMP2L, ING4, INHA, INSIG1, INSIG2, INTU, IPCEF1, IPMK, IQCN, IQUB, IRF2BP2, IRF6, ISG20, ISLR, ISM2, ITGA5, ITGA7, ITGB4, ITPR1, ITPRID2, ITPRIPL2, JAG2, JAK3, JAKMIP1, JAKMIP3, JAM2, JPH2, JRKL, JUN, JUNB, KCNB1, KCNC3, KCND1, KCNIP2, KCNK3, KCNMA1, KCNN1, KCNN4, KCNQ2, KCP, KCTD11, KCTD12, KDM3A, KDM4B, KDM4C, KDM5B, KDM6B, KDM7A, KIAA1217, KIF17, KIT, KLC3, KLF10, KLF6, KLF7, KLF8, KLHL24, KLHL31, KLHL35, KLRG2, KPNA7, KRABD4, KREMEN2, KRT15, KRT16, KRT19, KRT6A, KRT7, KRT80, KRT83, KRT86, KY, L3MBTL1, LAG3, LAMB3, LAMC2, LANCL3, LBHD1, LCN12, LDAF1, LDHA, LDHAL6B, LDHD, LDLRAD1, LENEP, LETMD1, LGALS1, LGALS8, LGR6, LHX6, LIMCH1, LIN37, LIPH, LIX1L, LMBR1L, LMBRD1, LMNTD2, LMO7, LMTK1, LMTK3, LNPK, LOC102724428, LOX, LOXL2, LPAR3, LPAR6, LPIN3, LRATD1, LRP1, LRP2BP, LRP4, LRRC15, LRRC23, LRRC27, LRRC3, LRRC43, LRRC46, LRRC75B, LRRN3, LTBP2, LVRN, LXN, LY6D, LYPD3, LYSMD1, LZTFL1, LZTS3, MAB21L3, MACC1, MACROD2, MAF, MAFF, MALL, MAMDC4, MAMSTR, MANBA, MAP1LC3B, MAP2, MAP2K6, MAP3K8, MAP7D2, MAPK7, MAPT, MARCHF8, MAST1, MATCAP1, MB, MBTD1, MDGA2, MDH1B, MEF2C, MEIS2, METTL27, MEX3A, MEX3B, MFAP4, MGST3, MIB2, MID1, MIF, MIGA1, MIMS1, MINDY2, MKNK2, MLLT3, MLXIP, MMEL1, MMP11, MMP24, MNMIP1, MOSPD3, MPI, MPIG6B, MPZL2, MRFAP1L2, MSANTD3, MSMO1, MST1R, MT1X, MTFP1, MTMR11, MTURN, MUC1, MUC20, MUC4, MUC5B, MXD1, MXI1, MYADM, MYH7B, MYH9, MYO15A, MYO15B, MYO1B, MYO1E, MYO1F, MYO7A, MYOG, MYOM1, MYT1, N4BP2L1, N4BP3, NAA80, NADSYN1, NAGS, NAMPT, NAPSA, NARF, NATD1, NAV1, NCKIPSD, NDRG1, NEBL, NECTIN4, NEDD9, NEU1, NEXMIF, NFATC4, NFE2L1, NFIL3, NFKB2, NFKBIL1, NGEF, NGFR, NIM1K, NIPAL3, NIPSNAP3B, NKAIN4, NKPD1, NMB, NOD2, NOL3, NOS3, NOTCH3, NPC1L1, NPEPPS, NPPB, NPR3, NPRL2, NR3C1, NR4A1, NREP, NT5DC4, NTN4, NTNG2, NTRK2, NTSR1, NUAK1, NUDT13, NUDT17, NXN, NYAP1, NYNRIN, OBSCN, ODAD1, ODAM, OFD1, OGA, OLFM2, OLFML2A, OOEP, OPN3, OPTN, ORAI3, OSCAR, OSMR, OTULINL, OVOL1, OXSM, OXSR1, OXTR, P2RY1, P2RY11, P4HA1, P4HA2, P4HA3, PADI1, PADI2, PAG1, PAIP2B, PAM, PAPLN, PAQR5, PAQR7, PAX8, PBOV1, PBXIP1, PCDHB10, PCDHB11, PCDHB3, PCDHB6, PCDHB7, PCDHB9, PCDHGA4, PCDHGA5, PCDHGA6, PCDHGB1, PCDHGB2, PCDHGB3, PCDHGB4, PCED1B, PCMTD1, PCOLCE, PCP2, PCP4L1, PCSK4, PCYT1B, PDE4C, PDE4D, PDGFB, PDGFRL, PDK1, PDK3, PDLIM2, PDPN, PDZD7, PEAR1, PER1, PEX11A, PFKFB3, PFKFB4, PFKL, PFKP, PGAM1, PGK1, PGM1, PGM2L1, PGM5, PGRMC2, PHEX, PHF10, PHF21A, PHF24, PHLDA3, PHLDB3, PIAS2, PIGA, PIGP, PIK3IP1, PIM1, PIM3, PIP5KL1, PKD1, PKM, PLA2G4D, PLA2G6, PLAC8, PLAGL1, PLAUR, PLCD1, PLCH2, PLD1, PLEKHA2, PLEKHG1, PLIN2, PLOD1, PLOD2, PLXNA3, PLXNB3, PMEL, PNCK, PNMA2, PNOC, PNPLA7, PNRC1, POFUT4, POLD4, POLL, POU2F3, PPAN, PPFIA4, PPFIBP2, PPM1N, PPME1, PPP1R13L, PPP1R15A, PPP1R3B, PPP1R3C, PPP1R3E, PPP1R3G, PPP2R2A, PPP2R5B, PRDM1, PRELID2, PRKAA2, PRKAB2, PRKCG, PRKG2, PROCA1, PROS1, PRPH, PRR29, PRRT2, PRSS16, PRSS53, PRSS8, PRTN3, PRUNE2, PSORS1C1, PTAFR, PTCH1, PTGER3, PTGER4, PTGES3L, PTGR2, PTGS1, PTK6, PTPN22, PTPN7, PTPRH, PTPRN, PXDC1, PXDN, PYGL, PYY, QPCTL, QSOX1, RAB11FIP5, RAB20, RAB24, RAB26, RAB33A, RAB39A, RAB3A, RAB9A, RAD51B, RAG1, RALGAPA2, RALGDS, RAP1GAP, RAP2B, RAPGEF5, RASA4, RASAL1, RASAL3, RASD1, RASD2, RASSF1, RASSF7, RBM43, RBM44, RBPJ, RCN3, RCOR2, RDH16, RELT, RETREG2, RFX3, RFX8, RGCC, RGS20, RGS22, RHCE, RHCG, RIBC1, RIMKLA, RIN1, RIN2, RIOK3, RIPK4, RIT1, RLF, RNASET2, RND3, RNF113A, RNF122, RNF125, RNF149, RNF181, RNF183, RNF208, RNF223, RNF224, RNF227, RNF24, RNF5, RNMT, ROBO3, ROPN1L, ROR2, RORA, RORC, RP1L1, RRAGD, RRAS, RSBN1, RSPH3, RTL5, RTL8C, RTN2, RUNDC3B, RUNX2, RYR2, S100A10, S100A2, S100A3, S100A4, S100A6, S100P, S1PR4, SALL4, SAMD14, SAMD4A, SAMTOR, SAP30, SASH1, SAT1, SBF2, SCAPER, SCARB1, SCD, SCGB1D2, SCN2B, SCN4B, SCN5A, SCNN1B, SCNN1G, SCRG1, SDC2, SDCBP2, SDK1, SDR16C5, SEC14L2, SEC14L4, SEC14L5, SEC61G, SEMA3B, SEMA4B, SEMA5B, SEMA6C, SEPTIN6, SERGEF, SERPINA1, SERPINE1, SERPINF2, SETBP1, SEZ6L2, SFMBT2, SFTPA2, SFTPD, SFXN3, SH2B2, SH2D4B, SH3BP2, SH3GL3, SHC2, SIRT4, SLC11A1, SLC12A6, SLC17A5, SLC1A6, SLC22A11, SLC23A1, SLC25A27, SLC25A45, SLC27A1, SLC28A1, SLC29A4, SLC2A1, SLC2A12, SLC2A14, SLC2A3, SLC2A4, SLC34A1, SLC34A3, SLC35E1, SLC35F3, SLC37A2, SLC38A2, SLC44A4, SLC44A5, SLC6A16, SLC6A19, SLC6A20, SLC6A3, SLC75A1, SLC8A3, SLC9A7, SLC9B1, SLCO4A1, SLCO4C1, SLIT1, SMAD9, SMIM10L2A, SMIM38, SMPD3, SMYD2, SNAI1, SNAP25, SNAPC3, SNCG, SNORC, SNTA1, SNTB1, SNX25, SNX30, SNX31, SORBS3, SORL1, SOWAHD, SOX4, SOX9, SPACDR, SPAG4, SPATA12, SPEF2, SPNS2, SPOCD1, SPOCK1, SPRY1, SPTB, SPTBN4, SRD5A3, SRGAP3, SRMS, SRPX, SRSF12, SSBP2, ST3GAL1, ST8SIA6, STARD4, STARD9, STAT6, STBD1, STC1, STC2, STRA6, STYK1, SUMF1, SV2A, SVOPL, SWAP70, SWT1, SYDE1, SYNE3, SYNGR3, SYT17, SYT8, SYTL3, SYVN1, TANC2, TAS1R3, TBC1D22A, TBC1D3L, TBC1D8B, TCAF2, TCEA3, TCN2, TCP11L2, TES, TET1, TEX19, TEX46, TFF3, TFR2, TGFB2, TGFBI, TH, THAP8, THBS3, THEM5, THEMIS2, TIMP2, TIPARP, TLCD3A, TLCD4, TLE6, TM4SF1, TMC4, TMEM102, TMEM123, TMEM130, TMEM132B, TMEM139, TMEM143, TMEM144, TMEM145, TMEM156, TMEM263, TMEM39B, TMEM40, TMEM45A, TMEM45B, TMEM59, TMEM59L, TMEM63C, TMEM67, TMEM74B, TMEM8B, TMEM91, TMEM94, TMEM95, TMPRSS13, TMPRSS7, TMSB10, TMTC2, TNFAIP3, TNFAIP8, TNFRSF11A, TNFRSF11B, TNFRSF14, TNIK, TNIP1, TNNC1, TNNI2, TNNT1, TNNT2, TNS2, TNXB, TP53INP2, TPI1, TPM2, TPO, TPP1, TRABD2A, TRADD, TRAM2, TRIB2, TRIM17, TRIM29, TRIM46, TRIM52, TRIM54, TRIM69, TRIM9, TRNAU1AP, TSC22D2, TSKU, TSPAN1, TSPAN10, TSPAN11, TSPAN32, TSPAN6, TSPO, TSPYL2, TTC21A, TTC9, TUBA1A, TUBA4A, TUBB3, TUFT1, TULP2, TVP23C, TXNIP, UACA, UAP1L1, UBC, UBXN6, UCN, UGT1A1, ULBP1, UNC5CL, UPK1A, UPRT, USP53, VANGL2, VAT1, VEGFA, VEGFB, VEGFC, VILL, VIM, VIPR2, VKORC1, VLDLR, VMP1, VPS37D, VTCN1, VWA7, WASF2, WDPCP, WDR54, WDR64, WDR93, WEE1, WEE2, WFDC3, WLS, WNT10B, WNT11, WNT9A, WSB1, WWC2, YEATS2, YIPF5, YPEL1, YPEL2, YPEL4, YPEL5, ZBED8, ZBTB10, ZBTB20, ZBTB25, ZBTB47, ZC3H12A, ZC3HAV1L, ZC4H2, ZDBF2, ZDHHC1, ZDHHC11B, ZDHHC9, ZFP14, ZFYVE1, ZKSCAN1, ZMAT4, ZMYM3, ZMYND10, ZMYND12, ZMYND8, ZNF112, ZNF12, ZNF160, ZNF165, ZNF185, ZNF221, ZNF23, ZNF234, ZNF25, ZNF264, ZNF284, ZNF285, ZNF292, ZNF33B, ZNF345, ZNF350, ZNF365, ZNF385C, ZNF395, ZNF396, ZNF397, ZNF404, ZNF419, ZNF436, ZNF490, ZNF511, ZNF525, ZNF528, ZNF548, ZNF550, ZNF558, ZNF573, ZNF581, ZNF610, ZNF654, ZNF699, ZNF790, ZNF836, ZNF84, ZNF841, ZSCAN30, ZSWIM4
Column: 44319_2025_651_MOESM5_ESM.xlsx-MCF-7_Up-ensembl_gene_id

Paper: PMC12852801 (part 7 of 11)
